Gene lists read by software from the paper's tables and supplementary files (Rummagene). Names were converted to human gene symbols, whatever the organism studied; row order is not kept.

Genes (1419): RPL32 DNAJA2 SLC25A13 SMN1 PDS5A NDUFA2 MAOA PTPMT1 PPP1CA EEF1G PRSS3 PIP EBP NUP210 DYNC1I2 SNRNP40 LONP1 NSF C4BPA GTPBP6 EHD4 HPX HSPA12A SLC39A7 MSH6 SLC18B1 MRPL10 DGAT1 PSMA7 C9orf50 EPB41L5 SEC61B PDHB NUP133 ZFP91 RDH10 MTX3 S100A14 DARS1 MRPL46 TTC19 TPM2 ARPC3 SCO2 SPCS3 SLC25A1 ATP5F1A SLC7A1 CTSC RAB39B RPS24 HYOU1 IDH3A ALG6 SF3B1 VANGL1 EPB41L2 DNAJB12 SPTBN1 RPS2 FITM2 SRSF11 HPRT1 TUBB4A ARMC10 RPL13 TUBB6 MED23 PYCR2 RPS14 TIMM22 CTBP1 CCT8 XPO5 RTCB COX7A2 COQ8B DIS3 ECHDC1 NXF1 RPSA AFG3L2 ACSL3 CYC1 DPYSL5 YWHAG HSPB1 ACTN2 NXN FUCA2 CCT5 NDUFS8 NDUFB1 CNIH4 APH1A UBE2G2 PC DAZAP1 MRPL49 TRIM28 SKIC8 RPL11 PCID2 CLN6 ERGIC1 PRPS1L1 LMF2 RPL23 KARS1 MIMS2 ATP5PF SLC12A2 SLC25A35 MTX2 SCD SNRPA RIF1 DHRS4 DYNC1LI1 SLC25A5 PDK3 SOAT1 FGB BCAR1 ASPH RPLP0 FAF2 SLC38A2 KIRREL1 TFCP2 GDAP1 CDC42 PABPC1 HINT2 NDUFV2 ACTR1A HSDL2 RB1 OSBPL8 CNNM4 CETN2 UTP18 SLC1A4 CHCHD4 RPL18A DDRGK1 GLT8D1 ORMDL1 ABHD12 TUBA1C ARFIP1 EPB41 PDIA4 PDS5B SSR2 RANBP2 NNT ALDH2 PARP1 CLCC1 EMC4 RBBP4 MOGS TADA3 SFXN2 RAB2B NME3 TM9SF3 ADAR SDHC HADHA DDX52 TMEM177 NDUFV1 WAPL ACAT1 SLC25A3 EXOC5 PFKP ERG28 PTDSS2 SF3A1 DPYSL2 UGGT1 LIPA ZC3H18 C2CD5 RRP1B HNRNPH2 SCFD1 MTHFD1L UBA52 EI24 HEATR1 RPS20 RPS21 ACAD10 DDX23 KPNB1 MYL12A RAB1A HM13 B3GAT3 ZMIZ1 BZW1 FUOM CDK3 NRP1 SDF2L1 NDUFS5 CCT6A ORC4 RPS19 CAD RPL10 ARL10 RPL6 THRAP3 UTP15 EPB41L3 SDF4 ATP6V0D1 H2BC9 HNRNPUL1 AKAP8 GGCX H1-0 STK25 PPP3R1 COPZ1 CDS2 MDN1 ALDH1L2 HSPA1L NDUFA7 SLC16A1 VKORC1L1 KPNA2 FIP1L1 LMNA MRPL4 CAMLG RPN1 TIMM44 CCT7 HELLS NDUFB11 PPP1CC IRS4 RACK1 POLE3 LYPLAL1 APOOL LMAN1 EXOC3 BAG2 ACOT9 MAVS RPL15 SF3B3 TMED1 AHCTF1 SHMT2 EXOC8 TPM4 HK1 NPM1 CPSF2 RPS6 SRSF8 MSMO1 RBM14 SMARCC2 FANCD2 APOL2 VDAC1 GLUD1 ITM2B ALDH1B1 PSMC3 CETN3 CYB5R3 RAB18 RHOT1 MRPS28 SERPINH1 GTF3C4 PET117 SMPD4 ADAM10 IQGAP1 ORC5 COXFA4 DERL2 AGPAT5 FAM162A HTRA2 RFC3 IPO5 STX17 SLC6A15 NFS1 HLA-B DLD RPS5 SF3A3 RPS16 ALDH18A1 CCT4 COX5A PLD3 AARS2 LMAN2 FAM241B ATP5F1B EIF4A2 PES1 ERAL1 GNS DECR2 ETFA H2AZ2 MCM7 ACTA1 KDELR2 PTGR3 ALG2 TFB1M EMC2 RFC2 MYL11 CD2BP2 UQCRFS1 PCBP2 C4A STT3B DNAJA3 TMEM70 SLC25A20 EXOC7 DDX51 MYL6 SLC5A6 PRPF40A SLC33A2 SMC3 TRRAP OCLN SPNS1 DHRS7 RABGAP1 RBM8A SORT1 SLC25A15 NOC4L YWHAE USP22 RPS18 NCSTN TIMM23 SLC7A11 C1QBP GCAT NPEPPS COPB2 TMED5 GET1 TECR TIMM29 YWHAB H2BC3 LPCAT1 XRN2 DYNLRB2 KRTCAP2 RDX GTPBP3 PDHA1 MMGT1 PHC2 PSMD8 RPL7A DHCR24 MRE11 PDCD10 B3GALNT2 COPE SCAF8 RUSF1 HNRNPU TEX10 NAP1L1 JCHAIN CHCHD6 EMD NCLN SMARCA5 SELENOT HBB GRWD1 PPP6R3 LENG8 MKKS NDUFA5 COA3 WDR75 SPTLC1 METTL13 TRMT10C IGF2BP3 SCAMP4 CFAP20 YIPF3 STOML2 SLC35B2 RPN2 FANCI STEEP1 RPS4X ATP2A2 RAB1B TMED10 RPL29 COPA HSPA9 DPYSL3 CPSF4 RCN1 NOC2L CDC50A RPS15A IARS2 TAF6L PDHX NBN CTNNA1 RAN LDHB SLC25A11 PMPCB TM9SF4 SPCS2 MYH9 IARS1 NUP37 MAP1S GLYR1 COPB1 ARL6IP4 MMP24OS NPTN HUS1 PRMT1 LMNB2 TBPL2 SCAMP1 ATP5F1D NR2C2 UQCRQ TMCO1 ADPGK PIGK EMC8 SLC33A1 PSMD1 ARF6 SLC7A5 NUMA1 VIM CCNK YARS1 UTP4 DPM1 ACTG1 OSTC CAAP1 RABL3 DNAJC3 CISD1 RPLP2 PCCB POR SSR1 QTRT2 YIPF6 NUP160 TBP RPL27 MGME1 SF3B2 FASTKD5 SEC16A EMB WDR12 DNAJC11 GPR180 NUP58 ACTR2 VWA8 PTK7 NOMO3 CTBP2 LUC7L2 TUBB3 TUBG1 PIP4P1 ERH MYEF2 NDUFB4 ADGRL2 NTPCR RPL9 RIOX2 EIF4G2 EEF1D DHRS7B DDX24 GANAB METTL9 GPATCH4 ATPAF2 HSPD1 TMLHE ERLIN1 MRPL22 EEF1A1 HNRNPCL2 TMEM201 QPCTL PTGES2 NDUFA11 PCYOX1 UQCRC1 COX6C LMNB1 YY2 PHB1 NDUFB9 MIMS1 DNAJB8 AK2 SIGMAR1 NAT14 CHCHD3 MSI2 EXD2 WDR18 MTREX SLC25A40 UQCRC2 TIMM8A MCM4 EPB41L4B DMAC1 RAD50 TMED9 B3GALT6 FLOT1 PPT1 UBE2J1 TARDBP ZNF768 PTTG1 ATP6V1H UMPS THEM6 NIPSNAP1 ATP5F1C CDC45 DEK CMTM6 TRAP1 TRIM21 SLC43A1 KNOP1 RPL34 TVP23B HNRNPH1 IGF2BP1 RPL10A CHP1 HNRNPDL BANF1 TMEM97 LOC102724594 MTPAP IDH3B FARP2 MOCS1 TIMM50 PEX14 GALK1 CERS2 RNF2 ASF1A CEBPZ AGPAT4 NUP43 BCKDHA EEF2 SGPP1 NOL11 TMEM165 SP3 EPRS1 LAMTOR1 GCN1 RNPS1 CHD1L TRAM1 AKAP12 P4HB ATAD3B ATP5MG ZDHHC13 SNRPE NOL6 NEU3 TMED2 LUC7L3 HK3 RPL27A ITIH1 CLPTM1L TIMM17B HDAC2 NDUFS3 GSN ACSL1 SLC6A8 PLOD2 SPTLC2 CCDC47 SLC25A22 DAD1 HNRNPM YBX3 MAIP1 SERPINA3 TOR1A HADHB TOMM40L PFKL FGA RBM26 MRPL23 DDX3Y CHTOP ABCD3 USO1 PHGDH IK PPP1CB HK2 MAN1B1 MCU DPY30 DNAJA1 BET1 GGT7 WRNIP1 NDUFAF1 TFIP11 GLG1 TM9SF1 SMC2 SERPIND1 HSPA2 RAB2A RBM15 URB2 EIF2B4 PRPF8 SPRYD7 MZT1 SLC25A30 AK4 WDR6 TOR2A ABCC1 RPL18 H2AC12 NUP188 TAF8 SMIM20 VMP1 MRPL41 LAS1L ATP6V1F PREB GPAA1 SNRNP200 SEC61A1 CAPZA1 RHEB CLVS2 CLPP VDAC3 PPAN INTS7 PML RBFOX1 CALU PNKD BCAS2 UQCC2 HOXA5 HLA-C PLBD2 INTS15 LNPEP ILF3 GLS PSMB2 HNRNPK AGPAT2 STARD3NL NOP2 WDR33 NUP93 DSG2 RPS15 MTHFD2 TIMM13 NDUFA13 MAGT1 FARSA RPS25 ARF5 SLC30A9 SRRM1 PIGU PRDX4 MRPL40 GNG12 TMEM209 CDC42EP1 ITIH2 GOLGA7 RPL4 CNOT12 JUN FASTKD4 NDUFA12 NR2F1 SDHB HNRNPC SUCLG1 NDUFB10 RPL37A AASS PISD TUBA1B CUL5 ISOC2 NDUFS2 LAMP1 PARS2 MPV17 MRPS34 PELP1 SLC25A46 NKAP ATP5PB HS2ST1 SMARCC1 RPL36 NDUFS4 RFC4 IMMT NCBP1 IER3IP1 SENP3 SLC25A12 RPP30 TAMM41 ELOB CANX RPLP1 NOM1 MPC1 CAND1 RHBDD2 TMEM11 MSH2 SCAMP3 DERL1 VAT1 HDDC2 SEL1L SLC25A4 FN1 TMEM43 TMED4 TIMM8B SERPINA1 ALG1 MTHFD1 INTS2 TUBB2B RAE1 STT3A HNRNPD UPF1 NCAPG2 APMAP AFG2A ATXN10 SHPRH RRP7A HACL2 SMC4 TMEM126A MTERF3 TIMM21 HSPA8 CANT1 LANCL1 GALNT7 TMEM147 IGK RPS27 TPP1 ACTL6A ERLIN2 TMEM109 EIF4A3 NOC3L VPS4A GPD2 AGPAT3 ANXA2 RSL1D1 SAMM50 MED25 HNRNPA0 COPG2 RPS28 RPS26 NCCRP1 RBM27 DNAJC19 PAM16 COX4I1 NACA KHDRBS1 RPL21 TAF9 RHBDD1 FAM3C FKBP8 MTCH1 VANGL2 SLC25A32 H1-2 CLDN12 LCLAT1 PGRMC1 TARS2 PIGM ATAD1 COX20 NLRX1 SLC39A11 NDUFB8 MAGOH ARFRP1 CDK1 RPL35A DLAT CCT6B OCIAD1 SERINC1 PCK2 SF3B6 RAB11B ARPC4 TMT1A TMEM68 PABPN1 MTX1 NUP62 DDX18 C3 UQCR10 TP53I11 PAXBP1 NDUFS7 SNRPB IKZF2 POLDIP2 ATAD3A TPM3 TMTC3 SYNJ2BP LLGL1 IQGAP2 COQ5 RPL24 MRPL9 DARS2 OSGEPL1 YIF1A ALG8 RHOT2 NIPSNAP2 UQCC3 MRPL15 SNX1 P4HA1 PRPS2 ACAD9 PIGS RUVBL2 MYCBP2 SP1 UQCRB L2HGDH HSP90AA1 CDIPT SLC1A5 IDH2 LPGAT1 OAT CMAS ARL6IP5 NDUFA8 LRRC1 A2M CAPZB EFTUD2 WDR77 GAPDH LPCAT3 HNRNPUL2 CHMP4B NUP155 DDX56 MAD2L2 SLC2A1 PYCR1 JPH1 SAP18 IGLL5 NUP85 YBX1 DYNC1I1 DDX39A SKP1 RPL31 TRMT1L GCDH NDUFS1 PTDSS1 HSD17B11 FIS1 MGST3 PCMT1 SLC25A19 CFH PUF60 DDX19A DHX37 MRPL11 DNM2 RPL7 RTCA DCAF7 RDH13 EZR MRPL12 LPCAT4 RPS9 FECH ITGB1 SRRM2 TOMM7 ARF3 RBM39 SUPT7L PRPF19 ABCB10 CAT RANGAP1 HACD3 CCT3 SLC25A17 CRTAP DDX41 HCFC1 YTHDF2 RPL3 RECQL5 ATL3 BSG NDUFB5 COMTD1 DDX31 G6PD GFI1 SUCLG2 ABHD10 COX7A2L PCNA RPL19 SLC38A1 CPVL RPL38 PELO ZC3HC1 GTPBP10 SLIRP NDC1 ALDH1L1 TF NUP98 ORC3 ACOT8 DHX33 RER1 SMU1 HTD2 TRABD GPHRB PRKDC QSOX2 SLC27A4 SGPL1 TPM1 RPL5 TUBB2A EMC1 ATP2A1 VDAC2 MRPL19 RAB33B ALG10 GK TOMM20 TUBAL3 RPL12 PTPN1 HNRNPF ATP5PD VAPB PRPF6 MYH10 COX6A1 PGAM5 MRPL48 RPS7 MRPS27 TM9SF2 ZSCAN25 JAGN1 HSPE1 ALDH7A1 BDH1 THOC3 FBL SRPRB RMND1 SUGP2 NUP107 GALNT1 DPAGT1 MCCC2 PLCD3 CS NOP58 XPO1 TOMM40 TUFM SEC22B SYPL1 FASTKD1 SRM HSP90B1 HLA-A IKZF4 CLGN ARF4 INTS11 NT5DC2 GSTK1 CPT1A DYNLRB1 PDCD6 MYO1C GNL3 CTPS1 NAT10 PATZ1 ARCN1 TMPO GLE1 MYL6B SLC3A2 NUP205 PRDX1 HKDC1 INTS4 NDUFA9 HAX1 COPG1 HARS2 AHNAK MYH2 KPNA1 RBFOX3 SERPINC1 COA7 TRIP13 ARL2 YIPF4 TDRKH BCLAF1 SLIT2 MAP1B ERLEC1 HIGD1A MRPL50 CCT2 COQ8A HSP90AB1 NFXL1 ALDH3A2 SLC25A6 ATP5ME NOP56 CLPB ACTR3 ABCB7 PNN CNP H4C1 NDUFA10 PRPH MICOS13 NDUFAF3 GPAT4 PKM RPS17 ATP2C1 SLC25A25 RING1 PRDX2 NSUN5 HNRNPA2B1 PCBP1 ACADSB STAB2 AGK RTN4 DDOST RRP15 TCP1 RAP2B MIGA1 TFB2M TOR1AIP2 CLTC SLC25A33 CYB5B SF3A2 TAP1 ITIH4 MPDU1 DHX9 LRPPRC HLTF PGRMC2 APOA1 EPHA2 SF3B4 COIL MGAT2 AKAP1 PSMC1 ACADM RPS3 SUCLA2 PDHA2 U2AF2 PLOD1 PSMA5 C6orf120 DNAJB11 MIA3 LYRM4 MLLT11 RPS19BP1 METTL17 FAR1 MYH6 TMX3 RAB5C UBAC2 ABCB6 MOB4 H1-1 RPL22L1 SLC25A10 RUVBL1 RPL22 TXN SFXN1 ATL2 MLF2 CD58 HSPA1B SACM1L RNF121 POM121C DDB1 SUB1 SSR4 SURF4 RARS2 ENPP1 MLEC ENO1 PRDX3 NR2F2 TIMMDC1 UFL1 SFXN3 SLC37A4 LGMN INTS3 YWHAH ATP5MK HSD17B12 MUCL1 ATP1A1 ECSIT MRPS9 CPSF1 NUP54 CDK2 NDUFAF7 RFC5 KDELR1 RMDN3 TOMM70 PSMA8 MUL1 MYBBP1A AAAS NUBPL CYP51A1 SF1 TOMM5 RAP1A TOMM22 STK24 EARS2 YIPF5 IGF2R RPL23A ICMT RCN2 SLC47A1 HSD17B10 MRPS25 TMEM161B RPS4Y1 DHCR7 AQR ATP5PO CHRAC1 MT-CO2 ATP2B4 TUBB4B DDX5 SLC25A24 NME1 POLR2E RRP1 TUBA3C DIMT1 ABCB8 DNAJC10 LEF1 NOL9 HERC1 P4HA2 D2HGDH PHB2 TRMT112 CUL1 HSD17B4 RFC1 MRPL2 GGCT HNRNPA1L2 IGH DYNC1H1 RAVER1 CSE1L VTN SCPEP1 TOR1AIP1 ATP5MF NSUN4 TBL3 AFG1L CLPTM1 GHITM PRB1 VRK2 KRR1 DAGLB SLC25A21 STOM SRP14 HEXB ERCC2 METTL15 BOP1 NUP88 FOXC1 CPS1 YME1L1 ERGIC2 ATP2B1 MSI1 ELAVL1 TBL2 EEF1B2 SSBP1 CLPX NDUFAF4 H1-10 MRS2 SRSF7 OPA1 PSMC2 GNAS CDK5RAP3 NDUFC2 COX11 STRAP ORMDL3 ASNS UQCC1 ZBTB33 TMEM33 TUBE1 RPS8 MTFP1 ATP6AP2 SPTAN1 ALG5 MPC2 HSDL1 MCM6 AUP1 CCDC127 SDHA KDSR ARPC2 CNNM2 BARD1 HSPA5 SMC1A WLS LYZ MYH4 AIFM1 CPSF3 RAD51C MATR3 IGF2BP2 EWSR1 CBX6 RBM15B RPL14 TMEM126B DDX17 FOXRED1 UQCR11 FSIP1 ARL1 GPR179 SEH1L SERAC1 SPOUT1 DHX15 GBA1 ESYT2 YIF1B SELENOF RRP12 KPNA6 YWHAZ PABPC4 SSR3 ARMCX3 RHBDD3 DDX28 LBR ILF2 SP2 EIF6 TUBB HP1BP3 POLRMT MFN1 CENPV DES AGPS TOR1B ACTA2 RPS3A ZDHHC17 ETFB RAB9A RAB39A
Column: NIHMS1768620-supplement-6.xlsx-C7orf26_V2_V5-Gene_Symbol
Caption: identified stoichiometric amounts of INTS10, 13, and 14 with full-length C7orf26 pull-down (Figure 4F; **Table S5**)

Genes (304): SLX4 NBN ZNF451 RAD51B DBF4 RAD1 FOXM1 FAAP24 TXNDC17 TDP2 SETD2 PGD SAMM50 MLH1 ABCC1 EIPR1 ATM DAZAP1 ATR NOP9 NASP HUWE1 FANCB BCL2L1 GTF2H5 UBE2S TSC1 CUL3 TPI1 SPOP NXT1 RB1CC1 SHLD2 SHLD1 RNASEH2B MEMO1 XPA INTS10 PAXIP1 FANCG CCNC MAP4K4 TADA1 PFN1 PALB2 LATS2 KPNA2 POLE3 ODR4 FKBPL RTEL1 PTBP1 RRAGC ELOF1 RNASEH2A KEAP1 ERCC5 PPP1R8 FBXW11 RIC8A VHL LMNB1 TRMT61A TRAPPC2L DPH1 ERCC8 NHEJ1 TGFBR2 DOT1L MBTPS2 TIPRL GABPB1 LIG4 SGF29 CCAR1 ATAD5 PTPN14 RAD9A AFG2B CYB5R4 ATP8B1 SUZ12 FANCI SMARCB1 DHX9 HIRA TADA2B DKC1 UBA3 PUM1 TRIP12 CBFB VPS37A WDR7 ARIH1 XRCC2 HUS1 RNF168 SNRNP40 BTAF1 PTPMT1 NF2 REV1 BEND3 MCM8 TRAIP BRCA2 MAU2 EXOSC8 STIP1 RPF2 HMCES PDCD10 ERCC6 SMARCD1 KCTD10 NVL EED EME1 AGK XRCC3 TP53BP1 ATMIN RPRD1B GET4 UBE2T DSCC1 UBE2H PDS5B ASF1A CAPZB SETDB1 SLC25A28 TDP1 XRCC4 CELF1 PNKP FZR1 KIRREL1 PARP1 ESD URM1 MYBL1 PKMYT1 MCM9 MED12 AXIN1 POLK CRAMP1 NHLRC2 FANCF WHR1 AIP USP7 TMED2 NAA35 MUS81 UBR5 UBE2M XPC BRCA1 AMBRA1 ACTR1A FANCD2 MCPH1 MOCS3 DDX51 STAG2 RAD50 UFSP2 AHR MAP2K3 ERCC1 FAAP100 ISG20L2 POLE4 ANAPC15 RAD18 NAA25 COPS4 PHF12 TEN1 POP5 AUNIP USP9X REV3L EEF1G GET1 SLC39A9 FAN1 SHLD3 DRAP1 LCMT1 ESCO1 DCLRE1C DOHH CTDSPL2 ATG9A NOC4L MMS19 CFAP20 TSC2 RAD51D SLC12A9 RHOA H2AX YPEL5 KCTD5 GNAS UBE2C ACTB RNF8 DCLRE1A ERCC2 FANCE PRDX1 FANCA CAND1 YRDC COPS8 CAB39 NPEPPS ERCC4 HEMK2 GET3 CHTF8 KDM8 HAPSTR1 MAD2L2 NAA30 WDR55 BMPR1A LIG1 MAPK14 FRYL XRCC1 WDR26 CYRIB NPC1 HSP90AB1 UBA5 CIP2A PPP6C BARD1 ZFX SCAI EXTL3 USP37 TAF13 FANCC FANCM CIAO2B UVSSA WAPL RPL28 NAE1 RAD17 ELOB FANCL MDC1 SMAD4 RIC1 SCAP YWHAE HNRNPU BAP1 HSPA4 HSPA14 RCL1 OTUD5 ATP6AP2 RMI2 ARNT BRIP1 RFWD3 TMED10 DYRK1A EXO1 ZNF827 CABIN1 ZNF236 DDX11 ANKRD49 TAOK1 FLCN CARNMT1 NRP1 DUT CCS CNOT2 AP2S1 SLC18B1 PTPA ENO1 GTF2H4 DHX35 MMGT1 SLC35B1 CSNK1A1 FTSJ3 ITGB1 MSH2 POLH MSH6
Column: NIHMS1768620-supplement-2.xlsx-Loadings-Gene; NIHMS1768620-supplement-2.xlsx-Gene_meta-Name
Caption: of 10 elements, using two dictionary elements to represent each gene perturbation (Figure 2B; **Table S1**)

Genes (306): CABIN1 CAPZB NPEPPS KIRREL1 ZNF451 SETD2 PTPA HMCES EXO1 RIC1 MEMO1 CYRIB PGD TSC2 FANCE PTPMT1 EIPR1 RAD1 SCAP HUS1 AUNIP SMAD4 PAXIP1 GABPB1 COPS8 ANKRD49 TRAIP WDR55 NBN DCLRE1A MSH6 AMBRA1 MAD2L2 MAP4K4 UBA3 DDX11 ELOF1 ERCC5 PTPN14 HSPA14 RAD17 DOHH DSCC1 ATR PHF12 TRIP12 RAD9A RNF168 DCLRE1C CTDSPL2 SHLD3 RNASEH2A RNASEH2B PKMYT1 SCAI FANCG REV1 OTUD5 PTBP1 AGK ITGB1 SGF29 GTF2H5 SLC35B1 ERCC2 AHR RAD51B MCPH1 CCAR1 MSH2 ATP8B1 CHTF8 YPEL5 H2AX DDX51 KPNA2 URM1 EME1 SNRNP40 ACTB MCM9 MBTPS2 PARP1 BARD1 CCNC SPOP NXT1 NASP KCTD10 FANCC ODR4 HNRNPU BTAF1 TMED2 SHLD1 ISG20L2 SLX4 XRCC4 RB1CC1 DOT1L UBE2M NAA25 WHR1 FOXM1 DYRK1A CARNMT1 NPC1 TMED10 INTS10 POLE4 CD101 UFSP2 RPL28 DHX35 STIP1 BRIP1 SETDB1 HAPSTR1 TRMT61A SLC39A9 RNF8 PDCD10 XPC ARNT MAPK14 STAG2 POLE3 PUM1 RAD18 UBA5 PRDX1 UBR5 BMPR1A TP53BP1 SUZ12 SLC18B1 NRP1 MOCS3 YWHAE RTEL1 ANAPC15 NAE1 KEAP1 NAA30 TRAPPC2L VHL CUL3 HEMK2 WAPL KDM8 PDS5B RFWD3 MLH1 BCL2L1 SLC12A9 GTF2H4 MYBL1 DKC1 TIPRL RCL1 FKBPL TADA1 HIRA DUT RMI2 BRCA2 LIG1 TPI1 GET3 FANCD2 FAN1 HSP90AB1 EEF1G CNOT2 GNAS MDC1 FANCL TDP2 AIP AXIN1 MAU2 REV3L UBE2S ACTR1A TDP1 BEND3 BAP1 VPS37A FZR1 RAD51D NHLRC2 PPP1R8 TEN1 FBXW11 CIAO2B XRCC3 ABCC1 ELOB ZFX DBF4 CAB39 UVSSA RIC8A DPH1 PNKP FANCF ZNF827 FAAP24 AP2S1 MCM8 MUS81 MAP2K3 ATM BRCA1 XPA RAD50 EED CYB5R4 FTSJ3 FANCB UBE2T NOC4L ZNF236 POP5 MMS19 ARIH1 SLC25A28 RPRD1B ATAD5 SAMM50 TAOK1 FANCA POLK ATG9A CRAMP1 ATP6AP2 CAND1 GET4 NOP9 NVL NHEJ1 TGFBR2 EXOSC8 PPP6C POLH FAAP100 NAA35 UBE2C TADA2B ERCC6 COPS4 HSPA4 SHLD2 SMARCD1 FANCM KCTD5 ENO1 USP9X NF2 PFN1 XRCC1 ATMIN CCS AFG2B MMGT1 UBE2H ERCC4 RRAGC TSC1 HUWE1 ASF1A FANCI XRCC2 TXNDC17 RHOA USP7 CSNK1A1 FLCN WDR26 MED12 PALB2 IGSF3 CFAP20 LATS2 WDR7 ESD ESCO1 LCMT1 YRDC CBFB DRAP1 DHX9 RPF2 SMARCB1 ERCC8 LMNB1 ERCC1 EXTL3 FRYL USP37 TAF13 GET1 LIG4 CELF1 DAZAP1 CIP2A
Column: NIHMS1768620-supplement-3.xlsx-Coordinates-Name
Caption: plot genes and functions according to the similarity in fitness effects across cell contexts (**Table S2**)

Paper: PMC9035054 (part 2 of 2)
